Paper: PMC4467158
Source: Rummagene, which extracts columns of genes from supplementary tables. Genes are given as human symbols even where the study used another organism, and not in the table's order.

Column: oncotarget-06-5426.nxml--Unnamed_0
Caption: We divided subjects into 4 prognostic cohorts: (1) newly-diagnosed; (**2**)  Mutation frequency by disease stateSF3B1NOTCH1MYD88BIRC3TP53
Genes (5): BIRC3 MYD88 NOTCH1 SF3B1 TP53
